Gene lists read by software from the paper's tables and supplementary files (Rummagene). Names were converted to human gene symbols, whatever the organism studied; row order is not kept.

Genes (17): ABCC4 ACSL3 ADAM7 C1orf116 CENPN EAF2 ELL2 FKBP5 GNMT HERC3 KLK2 KLK3 MAF MED28 MPHOSPH9 NKX3-1 NNMT
Column: NIHMS474659-supplement-1.pdf-27-ETV1
Caption: generated a conditional mouse of the TMPRSS2-ERG transgene knocked into the Rosa26 locus (R26ERG) (**Supplementary Fig. 1**)

Genes (8): BHLHA15 CTNS MME MMP7 MYCL PRDX6 SEMA5A SLC11A2
Column: NIHMS474659-supplement-1.pdf-70-SEMA5A
Caption: generated a conditional mouse of the TMPRSS2-ERG transgene knocked into the Rosa26 locus (R26ERG) (**Supplementary Fig. 1**)

Genes (8): CTNS FKBP4 HPGD MMP7 MYCL SCIN SEMA5A TST
Column: NIHMS474659-supplement-1.pdf-71-SCIN
Caption: generated a conditional mouse of the TMPRSS2-ERG transgene knocked into the Rosa26 locus (R26ERG) (**Supplementary Fig. 1**)

Genes (9): ADRA2A AZGP1 DBP FKBP4 MME MMP7 PRDX6 SCIN SLC11A2
Column: NIHMS474659-supplement-1.pdf-73-MME
Caption: generated a conditional mouse of the TMPRSS2-ERG transgene knocked into the Rosa26 locus (R26ERG) (**Supplementary Fig. 1**)

Genes (7): ADRA2A DBP FKBP4 GNMT MME MMP7 SH3GL2
Column: NIHMS474659-supplement-1.pdf-74-MME_MMP7_SCIN
Caption: generated a conditional mouse of the TMPRSS2-ERG transgene knocked into the Rosa26 locus (R26ERG) (**Supplementary Fig. 1**)

Genes (6): ADRA2A CTNS FKBP4 GNMT MME SEMA5A
Column: NIHMS474659-supplement-1.pdf-75-FKBP4
Caption: generated a conditional mouse of the TMPRSS2-ERG transgene knocked into the Rosa26 locus (R26ERG) (**Supplementary Fig. 1**)

Genes (8): ADRA2A DBP FKBP4 GNMT MME MMP7 MYCL SCIN
Column: NIHMS474659-supplement-1.pdf-77-PRDX6
Caption: generated a conditional mouse of the TMPRSS2-ERG transgene knocked into the Rosa26 locus (R26ERG) (**Supplementary Fig. 1**)

Genes (5): ADRA2A FKBP4 GNMT MMP7 PACRG
Column: NIHMS474659-supplement-1.pdf-78-MMP7
Caption: generated a conditional mouse of the TMPRSS2-ERG transgene knocked into the Rosa26 locus (R26ERG) (**Supplementary Fig. 1**)

Genes (7): ADRA2A FKBP4 MME MMP7 SCIN SEMA5A SH3GL2
Column: NIHMS474659-supplement-1.pdf-79-GNMT
Caption: generated a conditional mouse of the TMPRSS2-ERG transgene knocked into the Rosa26 locus (R26ERG) (**Supplementary Fig. 1**)

Genes (8): ADRA2A BHLHA15 FKBP4 GNMT MAN1C1 MMP7 PRDX6 SEMA5A
Column: NIHMS474659-supplement-1.pdf-80-GNMT
Caption: generated a conditional mouse of the TMPRSS2-ERG transgene knocked into the Rosa26 locus (R26ERG) (**Supplementary Fig. 1**)

Genes (6): ADRA2A FKBP4 MME MMP7 PRDX6 SEMA5A
Column: NIHMS474659-supplement-1.pdf-81-GNMT
Caption: generated a conditional mouse of the TMPRSS2-ERG transgene knocked into the Rosa26 locus (R26ERG) (**Supplementary Fig. 1**)

Genes (7): ADRA2A DBP FKBP4 MME PRDX6 SH3GL2 SLC11A2
Column: NIHMS474659-supplement-1.pdf-82-ADRA2A
Caption: generated a conditional mouse of the TMPRSS2-ERG transgene knocked into the Rosa26 locus (R26ERG) (**Supplementary Fig. 1**)

Genes (6): ADRA2A FKBP4 HPGD MME MMP7 PTPRD
Column: NIHMS474659-supplement-1.pdf-83-ADRA2A
Caption: generated a conditional mouse of the TMPRSS2-ERG transgene knocked into the Rosa26 locus (R26ERG) (**Supplementary Fig. 1**)

Genes (8): ADRA2A AZGP1 FKBP4 GNMT MME MMP7 PRDX6 SLC11A2
Column: NIHMS474659-supplement-1.pdf-84-FKBP4
Caption: generated a conditional mouse of the TMPRSS2-ERG transgene knocked into the Rosa26 locus (R26ERG) (**Supplementary Fig. 1**)

Genes (6): ADRA2A AZGP1 MME MMP7 SCIN SEMA5A
Column: NIHMS474659-supplement-1.pdf-85-FKBP4
Caption: generated a conditional mouse of the TMPRSS2-ERG transgene knocked into the Rosa26 locus (R26ERG) (**Supplementary Fig. 1**)

Genes (5): ADRA2A AZGP1 MMP7 SEMA5A SLC11A2
Column: NIHMS474659-supplement-1.pdf-86-ADRA2A
Caption: generated a conditional mouse of the TMPRSS2-ERG transgene knocked into the Rosa26 locus (R26ERG) (**Supplementary Fig. 1**)

Genes (5): BMP7 COMT FBP1 GLRX NR4A2
Column: NIHMS474659-supplement-1.pdf-89-FBP1
Caption: generated a conditional mouse of the TMPRSS2-ERG transgene knocked into the Rosa26 locus (R26ERG) (**Supplementary Fig. 1**)

Genes (6): ASPH ATF4 BMP7 COMT GATA2 GDF15
Column: NIHMS474659-supplement-1.pdf-90-COMT
Caption: generated a conditional mouse of the TMPRSS2-ERG transgene knocked into the Rosa26 locus (R26ERG) (**Supplementary Fig. 1**)

Genes (7): ACSL4 BMP7 COMT GATA2 IL1R2 NR4A2 SPON2
Column: NIHMS474659-supplement-1.pdf-92-ATF4_BMP7
Caption: generated a conditional mouse of the TMPRSS2-ERG transgene knocked into the Rosa26 locus (R26ERG) (**Supplementary Fig. 1**)

Genes (7): BMP7 CCDC92 ERN1 GDF15 HYOU1 NEU1 SEC14L2
Column: NIHMS474659-supplement-1.pdf-93-BMP7
Caption: generated a conditional mouse of the TMPRSS2-ERG transgene knocked into the Rosa26 locus (R26ERG) (**Supplementary Fig. 1**)

Genes (7): BMP7 COMT ERN1 GATA2 HYOU1 NR4A2 WWTR1
Column: NIHMS474659-supplement-1.pdf-95-BMP7
Caption: generated a conditional mouse of the TMPRSS2-ERG transgene knocked into the Rosa26 locus (R26ERG) (**Supplementary Fig. 1**)

Genes (6): ATF4 BMP7 GATA2 NR4A2 P4HA2 TRAF1
Column: NIHMS474659-supplement-1.pdf-96-GATA2
Caption: generated a conditional mouse of the TMPRSS2-ERG transgene knocked into the Rosa26 locus (R26ERG) (**Supplementary Fig. 1**)

Genes (6): AGR2 ASPH ATF4 BMP7 GDF15 NR4A2
Column: NIHMS474659-supplement-1.pdf-99-ATF4
Caption: generated a conditional mouse of the TMPRSS2-ERG transgene knocked into the Rosa26 locus (R26ERG) (**Supplementary Fig. 1**)

Genes (5): ASPH BMP7 COMT GATA2 NR4A2
Column: NIHMS474659-supplement-1.pdf-101-WWTR1
Caption: generated a conditional mouse of the TMPRSS2-ERG transgene knocked into the Rosa26 locus (R26ERG) (**Supplementary Fig. 1**)

Genes (6): BMP7 COMT EVL GATA2 NR4A2 SPON2
Column: NIHMS474659-supplement-1.pdf-102-ERN1
Caption: generated a conditional mouse of the TMPRSS2-ERG transgene knocked into the Rosa26 locus (R26ERG) (**Supplementary Fig. 1**)

Genes (7): ASPH BMP7 ERN1 GATA2 GDF15 LARGE2 NR4A2
Column: NIHMS474659-supplement-1.pdf-105-BMP7
Caption: generated a conditional mouse of the TMPRSS2-ERG transgene knocked into the Rosa26 locus (R26ERG) (**Supplementary Fig. 1**)

Genes (7): ATF4 COMT EVL FBP1 GDF15 ITPR2 WARS1
Column: NIHMS474659-supplement-1.pdf-107-WARS
Caption: generated a conditional mouse of the TMPRSS2-ERG transgene knocked into the Rosa26 locus (R26ERG) (**Supplementary Fig. 1**)

Genes (7): AGR2 ALMS1 ATF4 BMP7 ERN1 GDF15 WWTR1
Column: NIHMS474659-supplement-1.pdf-108-AGR2
Caption: generated a conditional mouse of the TMPRSS2-ERG transgene knocked into the Rosa26 locus (R26ERG) (**Supplementary Fig. 1**)

Genes (6): ATF4 BMP7 GATA2 ITPR2 SPON2 TRAF1
Column: NIHMS474659-supplement-1.pdf-109-AGR2_ASPH_BMP7_EVL_GDF15_GPX3_KCNK6_MSMB
Caption: generated a conditional mouse of the TMPRSS2-ERG transgene knocked into the Rosa26 locus (R26ERG) (**Supplementary Fig. 1**)

Genes (6): BMP7 EVL GATA2 GLRX ITPR2 WWTR1
Column: NIHMS474659-supplement-1.pdf-111-GATA2
Caption: generated a conditional mouse of the TMPRSS2-ERG transgene knocked into the Rosa26 locus (R26ERG) (**Supplementary Fig. 1**)

Genes (5): ATF4 BMP7 ERN1 GATA2 SPON2
Column: NIHMS474659-supplement-1.pdf-113-BMP7
Caption: generated a conditional mouse of the TMPRSS2-ERG transgene knocked into the Rosa26 locus (R26ERG) (**Supplementary Fig. 1**)

Genes (5): ATF4 BMP7 COMT PKDCC WWTR1
Column: NIHMS474659-supplement-1.pdf-114-ATF4
Caption: generated a conditional mouse of the TMPRSS2-ERG transgene knocked into the Rosa26 locus (R26ERG) (**Supplementary Fig. 1**)

Genes (6): ATF4 BMP7 CCDC92 COMT NEU1 PDE4B
Column: NIHMS474659-supplement-1.pdf-116-BMP7
Caption: generated a conditional mouse of the TMPRSS2-ERG transgene knocked into the Rosa26 locus (R26ERG) (**Supplementary Fig. 1**)

Genes (8): ACRBP ANK3 EPHB6 FGF1 HPN PROC ST14 TGM5
Column: NIHMS474659-supplement-1.pdf-119-LMO4_MAPK9_ST14
Caption: generated a conditional mouse of the TMPRSS2-ERG transgene knocked into the Rosa26 locus (R26ERG) (**Supplementary Fig. 1**)

Genes (5): ALG9 ANK3 DNAJB1 GFPT1 PROC
Column: NIHMS474659-supplement-1.pdf-121-GFPT1
Caption: generated a conditional mouse of the TMPRSS2-ERG transgene knocked into the Rosa26 locus (R26ERG) (**Supplementary Fig. 1**)

Genes (10): AGL ALG9 FGF1 FPGS GAB1 LMO4 PHKB PROC SLC35A1 TIMP4
Column: NIHMS474659-supplement-1.pdf-122-ALG9
Caption: generated a conditional mouse of the TMPRSS2-ERG transgene knocked into the Rosa26 locus (R26ERG) (**Supplementary Fig. 1**)

Genes (8): ANK3 CYP27A1 DCXR FGF1 GFPT1 HPN PROC RAB3IP
Column: NIHMS474659-supplement-1.pdf-123-PROC
Caption: generated a conditional mouse of the TMPRSS2-ERG transgene knocked into the Rosa26 locus (R26ERG) (**Supplementary Fig. 1**)

Genes (9): ACRBP ALDH1A1 ESRRG FGF1 FPGS HABP2 MAPK9 PROC UBE2I
Column: NIHMS474659-supplement-1.pdf-126-ALDH1A1
Caption: generated a conditional mouse of the TMPRSS2-ERG transgene knocked into the Rosa26 locus (R26ERG) (**Supplementary Fig. 1**)

Genes (5): ALDH1A1 FGF1 GAB1 MAPK9 SLC35A1
Column: NIHMS474659-supplement-1.pdf-127-ALDH1A1
Caption: generated a conditional mouse of the TMPRSS2-ERG transgene knocked into the Rosa26 locus (R26ERG) (**Supplementary Fig. 1**)

Genes (9): ALDH1A1 ESRRG FGF1 GFPT1 HPN MAPK9 PROC SLC35A1 UBE2I
Column: NIHMS474659-supplement-1.pdf-128-SLC35A1
Caption: generated a conditional mouse of the TMPRSS2-ERG transgene knocked into the Rosa26 locus (R26ERG) (**Supplementary Fig. 1**)

Genes (9): ALDH1A1 CADPS2 FAH FGF1 JAK1 MAPK9 PROC RAB3IP SLC35A1
Column: NIHMS474659-supplement-1.pdf-129-GFPT1
Caption: generated a conditional mouse of the TMPRSS2-ERG transgene knocked into the Rosa26 locus (R26ERG) (**Supplementary Fig. 1**)

Genes (7): ALDH1A1 FPGS JAK1 LMO4 PROC SCNN1G UBE2I
Column: NIHMS474659-supplement-1.pdf-131-SCNN1G
Caption: generated a conditional mouse of the TMPRSS2-ERG transgene knocked into the Rosa26 locus (R26ERG) (**Supplementary Fig. 1**)

Genes (11): ALDH1A1 CADPS2 FGF1 FHOD1 GAB1 GSTK1 MAPK9 PROC RXRG SCNN1G TMPRSS13
Column: NIHMS474659-supplement-1.pdf-132-ALDH1A1
Caption: generated a conditional mouse of the TMPRSS2-ERG transgene knocked into the Rosa26 locus (R26ERG) (**Supplementary Fig. 1**)

Genes (7): ALDH1A1 FGF1 GAB1 HDAC11 LMO4 MAPK9 TIMP4
Column: NIHMS474659-supplement-1.pdf-134-FGF1
Caption: generated a conditional mouse of the TMPRSS2-ERG transgene knocked into the Rosa26 locus (R26ERG) (**Supplementary Fig. 1**)

Genes (7): CYP27A1 FGF1 GAB1 JAK1 LMO4 MAPK9 PROC
Column: NIHMS474659-supplement-1.pdf-135-LMO4
Caption: generated a conditional mouse of the TMPRSS2-ERG transgene knocked into the Rosa26 locus (R26ERG) (**Supplementary Fig. 1**)

Genes (8): ACRBP ALDH1A1 CYP27A1 EPHB6 FGF1 GFPT1 MAPK9 PROC
Column: NIHMS474659-supplement-1.pdf-137-MAPK9
Caption: generated a conditional mouse of the TMPRSS2-ERG transgene knocked into the Rosa26 locus (R26ERG) (**Supplementary Fig. 1**)

Genes (8): ESRRG LMO4 MAPK9 PROC RXRG SCNN1G ST14 STX3
Column: NIHMS474659-supplement-1.pdf-139-PROC
Caption: generated a conditional mouse of the TMPRSS2-ERG transgene knocked into the Rosa26 locus (R26ERG) (**Supplementary Fig. 1**)

Genes (9): ALDH1A1 CYP27A1 DCXR DNASE1L2 FGF1 MAPK9 PROC RASGRF1 RXRG
Column: NIHMS474659-supplement-1.pdf-140-ST14
Caption: generated a conditional mouse of the TMPRSS2-ERG transgene knocked into the Rosa26 locus (R26ERG) (**Supplementary Fig. 1**)

Genes (7): ALDH1A1 FGF1 HPN LMO4 MAPK9 PROC RXRG
Column: NIHMS474659-supplement-1.pdf-143-ALDH1A1
Caption: generated a conditional mouse of the TMPRSS2-ERG transgene knocked into the Rosa26 locus (R26ERG) (**Supplementary Fig. 1**)

Genes (10): ADAMTS9 ALDH1A1 DNAJB1 FGF1 GAB1 GFPT1 HABP2 HPN JAK1 MAPK9
Column: NIHMS474659-supplement-1.pdf-144-PROC
Caption: generated a conditional mouse of the TMPRSS2-ERG transgene knocked into the Rosa26 locus (R26ERG) (**Supplementary Fig. 1**)

Genes (8): ADAMTS9 FAH FGF1 GAB1 HPN MAPK9 NT5C3A PER3
Column: NIHMS474659-supplement-1.pdf-145-HPN
Caption: generated a conditional mouse of the TMPRSS2-ERG transgene knocked into the Rosa26 locus (R26ERG) (**Supplementary Fig. 1**)

Genes (5): ALDH1A1 EPHB6 FGF1 MAPK9 TMPRSS2
Column: NIHMS474659-supplement-1.pdf-146-RASGRF1
Caption: generated a conditional mouse of the TMPRSS2-ERG transgene knocked into the Rosa26 locus (R26ERG) (**Supplementary Fig. 1**)

Genes (6): ALDH1A1 FGF1 GAB1 MAPK9 PROC STX3
Column: NIHMS474659-supplement-1.pdf-148-GAB1
Caption: generated a conditional mouse of the TMPRSS2-ERG transgene knocked into the Rosa26 locus (R26ERG) (**Supplementary Fig. 1**)

Genes (6): CADPS2 FGF1 GAB1 MAPK9 PROC RASGRF1
Column: NIHMS474659-supplement-1.pdf-150-CADPS2
Caption: generated a conditional mouse of the TMPRSS2-ERG transgene knocked into the Rosa26 locus (R26ERG) (**Supplementary Fig. 1**)

Genes (8): CDKN1A CP EGFL7 HBEGF ITGA5 NOS3 SLC5A5 TGFB1
Column: NIHMS474659-supplement-1.pdf-197-OTOS
Caption: generated a conditional mouse of the TMPRSS2-ERG transgene knocked into the Rosa26 locus (R26ERG) (**Supplementary Fig. 1**)

Genes (5): ASPA GJB2 IRAK4 SLC26A4 WNT4
Column: NIHMS474659-supplement-1.pdf-202-ELF3_F2RL1_IRAK4_TNFSF10
Caption: generated a conditional mouse of the TMPRSS2-ERG transgene knocked into the Rosa26 locus (R26ERG) (**Supplementary Fig. 1**)

Genes (5): BID HR MUC1 SLC39A4 ST3GAL5
Column: NIHMS474659-supplement-1.pdf-203-BID
Caption: generated a conditional mouse of the TMPRSS2-ERG transgene knocked into the Rosa26 locus (R26ERG) (**Supplementary Fig. 1**)

Genes (13): ANK1 BID CADM1 GJB2 HR IGFALS LIPH MUC1 PRKAA2 SIX1 TNFSF10 TREH TRPV6
Column: NIHMS474659-supplement-1.pdf-204-GJB2
Caption: generated a conditional mouse of the TMPRSS2-ERG transgene knocked into the Rosa26 locus (R26ERG) (**Supplementary Fig. 1**)

Genes (9): CDON F2RL1 HR IRF2 LMO4 NAPEPLD SLC26A4 TNFSF10 WNT4
Column: NIHMS474659-supplement-1.pdf-205-HR
Caption: generated a conditional mouse of the TMPRSS2-ERG transgene knocked into the Rosa26 locus (R26ERG) (**Supplementary Fig. 1**)

Genes (10): CDON CXADR DUSP4 GJB2 HAL HR IGFALS TNFSF10 TREH WNT4
Column: NIHMS474659-supplement-1.pdf-206-IGFALS
Caption: generated a conditional mouse of the TMPRSS2-ERG transgene knocked into the Rosa26 locus (R26ERG) (**Supplementary Fig. 1**)

Genes (6): GJB2 HDAC9 IFNGR2 SIX1 TNFSF10 WNT4
Column: NIHMS474659-supplement-1.pdf-207-GJB2
Caption: generated a conditional mouse of the TMPRSS2-ERG transgene knocked into the Rosa26 locus (R26ERG) (**Supplementary Fig. 1**)

Genes (9): BID F2RL1 IRAK4 IRF2 MUC1 PDZK1 SIX1 ST3GAL5 TNFSF10
Column: NIHMS474659-supplement-1.pdf-208-TNFSF10
Caption: generated a conditional mouse of the TMPRSS2-ERG transgene knocked into the Rosa26 locus (R26ERG) (**Supplementary Fig. 1**)

Genes (8): ANK1 CXADR F2RL1 OXCT1 P2RX6 ST3GAL5 TNFSF10 TRPV6
Column: NIHMS474659-supplement-1.pdf-209-SIX1
Caption: generated a conditional mouse of the TMPRSS2-ERG transgene knocked into the Rosa26 locus (R26ERG) (**Supplementary Fig. 1**)

Genes (10): BID CADM1 F2RL1 GJB2 IRAK4 IRF2 PHC1 SIX1 SLC26A4 TNFSF10
Column: NIHMS474659-supplement-1.pdf-213-GJB2
Caption: generated a conditional mouse of the TMPRSS2-ERG transgene knocked into the Rosa26 locus (R26ERG) (**Supplementary Fig. 1**)

Genes (9): ACRBP CADM1 CXADR MUC1 PHC1 RGS9BP SLC26A4 TNFSF10 WNT4
Column: NIHMS474659-supplement-1.pdf-214-F2RL1
Caption: generated a conditional mouse of the TMPRSS2-ERG transgene knocked into the Rosa26 locus (R26ERG) (**Supplementary Fig. 1**)

Genes (7): GJB2 MUC1 PHC1 SIX1 SLC26A4 TFRC WNT4
Column: NIHMS474659-supplement-1.pdf-215-GJB2
Caption: generated a conditional mouse of the TMPRSS2-ERG transgene knocked into the Rosa26 locus (R26ERG) (**Supplementary Fig. 1**)

Genes (11): ABCD3 ADCY8 ASPA CXADR F2RL1 KRT4 MUC1 SIX1 SLC9A2 TNFSF10 TREH
Column: NIHMS474659-supplement-1.pdf-216-SIX1
Caption: generated a conditional mouse of the TMPRSS2-ERG transgene knocked into the Rosa26 locus (R26ERG) (**Supplementary Fig. 1**)

Genes (10): ASPA BID CADM1 CDON F2RL1 PHC1 RGS9BP ST3GAL5 TNFSF10 UBD
Column: NIHMS474659-supplement-1.pdf-217-UBD
Caption: generated a conditional mouse of the TMPRSS2-ERG transgene knocked into the Rosa26 locus (R26ERG) (**Supplementary Fig. 1**)

Genes (5): ADCY8 FZD5 PHC1 SIX1 SLC26A4
Column: NIHMS474659-supplement-1.pdf-220-WNT4
Caption: generated a conditional mouse of the TMPRSS2-ERG transgene knocked into the Rosa26 locus (R26ERG) (**Supplementary Fig. 1**)

Genes (14): ARHGEF28 BID CADM1 F2RL1 ITGB6 MUC20 OXCT1 PHC1 PRKAA2 SIX1 SLC26A4 SULT1C2 TNFSF10 TRPV6
Column: NIHMS474659-supplement-1.pdf-221-SLC26A4
Caption: generated a conditional mouse of the TMPRSS2-ERG transgene knocked into the Rosa26 locus (R26ERG) (**Supplementary Fig. 1**)

Genes (6): EMP2 FZD5 MUC1 NAPEPLD PDZK1 SLC26A4
Column: NIHMS474659-supplement-1.pdf-222-NAPEPLD
Caption: generated a conditional mouse of the TMPRSS2-ERG transgene knocked into the Rosa26 locus (R26ERG) (**Supplementary Fig. 1**)

Genes (8): ASPA CADM1 CXADR F2RL1 MUC1 PLA2G4B SLC26A4 TNFSF10
Column: NIHMS474659-supplement-1.pdf-224-IRF2
Caption: generated a conditional mouse of the TMPRSS2-ERG transgene knocked into the Rosa26 locus (R26ERG) (**Supplementary Fig. 1**)

Genes (8): CADM1 F2RL1 LIPH LMO4 MUC1 PLA2G4B SLC26A4 TNFSF10
Column: NIHMS474659-supplement-1.pdf-225-PLA2G4B
Caption: generated a conditional mouse of the TMPRSS2-ERG transgene knocked into the Rosa26 locus (R26ERG) (**Supplementary Fig. 1**)

Genes (11): ABCD3 ADCY8 ANK1 CADM1 CDON F2RL1 GJB2 KCNK5 SLC9A2 TFRC WNT4
Column: NIHMS474659-supplement-1.pdf-226-RGS2_includes_EG_19735
Caption: generated a conditional mouse of the TMPRSS2-ERG transgene knocked into the Rosa26 locus (R26ERG) (**Supplementary Fig. 1**)

Genes (7): ASPA CDON CXADR HAL PHC1 SLC27A2 TNFSF10
Column: NIHMS474659-supplement-1.pdf-228-ASPA
Caption: generated a conditional mouse of the TMPRSS2-ERG transgene knocked into the Rosa26 locus (R26ERG) (**Supplementary Fig. 1**)

Genes (8): ACRBP BID IGFALS IRAK4 MUC1 PHC1 TNFSF10 WNT4
Column: NIHMS474659-supplement-1.pdf-229-PHC1
Caption: generated a conditional mouse of the TMPRSS2-ERG transgene knocked into the Rosa26 locus (R26ERG) (**Supplementary Fig. 1**)

Genes (8): ADCY8 CADM1 MUC1 PHC1 PRKAR2B SIX1 TFRC TNFSF10
Column: NIHMS474659-supplement-1.pdf-230-MUC1
Caption: generated a conditional mouse of the TMPRSS2-ERG transgene knocked into the Rosa26 locus (R26ERG) (**Supplementary Fig. 1**)

Genes (9): ANK1 F2RL1 IRF2 MAT2A NME5 ST3GAL5 TFRC TNFSF10 WNT4
Column: NIHMS474659-supplement-1.pdf-231-TNFSF10
Caption: generated a conditional mouse of the TMPRSS2-ERG transgene knocked into the Rosa26 locus (R26ERG) (**Supplementary Fig. 1**)

Genes (13): ACRBP BID CDON CGN CXADR F2RL1 IRAK4 LMO4 MUC1 PHC1 SIX1 SLC26A4 TNFSF10
Column: NIHMS474659-supplement-1.pdf-234-TNFSF10
Caption: generated a conditional mouse of the TMPRSS2-ERG transgene knocked into the Rosa26 locus (R26ERG) (**Supplementary Fig. 1**)

Paper: PMC3737318
